Paper: PMC12586589
Source: Rummagene, which extracts columns of genes from supplementary tables. Genes are given as human symbols even where the study used another organism, and not in the table's order.

Column: 41598_2025_Article_22406.nxml-Table_1-Group
Genes (5): BAG6, C6orf47, CLIC1, GPANK1, PRB3
